Paper: PMC4077059
Gene lists read by software from the paper's tables and supplementary files (Rummagene). Names were converted to human gene symbols, whatever the organism studied; row order is not kept.

Column: rsob140026supp1.xls-Foglio1-Unnamed_3
Caption: Supplementary file 1
Genes (101): ACSL1, ADCY7, AMD1, AP2A2, ARHGAP15, ARHGAP27, ATP8B4, BLVRB, C12orf57, CASP8, CCL8, CCNY, CD151, CD36, CD9, CEBPD, CEP170, CFAP46, CIB1, CLEC11A, CLIC4, CMTM2, CNIH1, CTSZ, CXCL1, CXCL5, CXCL8, CXCR2, CYBA, CYC1, CYP27A1, DGKA, DHRS3, DYRK4, EFCAB7, EHD1, FES, FN1, FNDC3B, GBA1, GCH1, GLG1, GPR183, GPR34, GRAMD4, HS3ST2, ID2, IL10, IL1A, IMPA2, JKAMP, KCNJ1, KRT10, KRT23, KYNU, LILRB1, LPAR6, LPIN1, LRMDA, LSM7, MAP1A, MAP1LC3A, MCOLN2, MGAT1, MNDA, MRPL51, MSANTD3, NENF, OSGIN2, PECAM1, PIAS1, PITPNM1, PRRC2C, PYCR2, RBM47, RNASE6, RPL8, RPS27L, S100A4, SAMD9, SCN1B, SERPINB8, SFSWAP, SLC1A3, SLC38A6, SP1, SRD5A2, TDO2, THBS1, TMEM115, TMEM138, TMEM163, TMX2, TNFAIP3, TNFRSF9, TPD52L2, TREM2, TRMT112, UTF1, VNN2, ZSWIM4

Column: rsob-4-140026.pdf-0-gene_name
Genes (7): CCL8, CXCL1, CXCL5, CXCL8, CXCR2, IL1A, IL1B
